Paper: PMC12395729
Source: Rummagene, which extracts columns of genes from supplementary tables. Genes are given as human symbols even where the study used another organism, and not in the table's order.

Column: 12944_2025_2686_MOESM4_ESM.xlsx-Sheet1-Supplementary_Material_4_Differentially_expressed_genes_DEGs_between_OB_and_control_group
Genes (1179): SPSB1, DHRS3, WIPF1, NT5E, KLHL31, ADRB3, CHST15, QPCT, NCS1, MAOB, CD84, EREG, IL2RG, MERTK, ANKDD1A, JCHAIN, ITGB8, DGKA, NR4A2, AZGP1, SLC19A2, SLC4A1, NAALAD2, DTHD1, PYCARD, CPA1, ADH1A, GCNT2, CORO2B, IDO1, LILRB1, RRM2, TNFRSF11B, ADAM28, MS4A1, GMIP, SCARA3, LY96, S100A12, LACC1, HOXA3, PTPN6, ARRDC4, H3C8, HLA-DMB, GRB14, PNPLA3, CD226, RGS16, GZMK, CD3G, GINS3, DYNC2H1, CHI3L2, BTK, ECHDC3, IL4R, SELE, CDK15, SLC36A1, TRPV2, CD163L1, CKB, RUNX2, P2RX6, PCK2, PIP4K2A, ADAMTS15, TMC5, TTLL7, FGF1, DOCK10, PKNOX2, TLR5, CXCL8, TUBB2A, EPB41L3, MOB3B, GGTA1, KCNAB2, CD48, GPR65, TFRC, DDR1, GPAT3, PLAAT4, TMOD1, PDCD1LG2, SPOCD1, GPR146, RWDD2A, KIT, ETV6, ZNF214, CTSG, PROKR1, CASQ2, HK3, SLC7A4, CXCR2, CD40LG, PLAC9, FRMD1, ABCC4, PTPRC, CPA4, ELOVL7, ADAMDEC1, EYA4, NRROS, GAPT, ALOX5AP, MILR1, EQTN, ANO3, BLNK, EEIG2, CD3D, LSS, TM7SF2, LHFPL2, NCEH1, SVIL, LILRA5, DNA2, CILP, SCAI, VMO1, CADM1, PKM, ALX1, SULT1B1, CYTH4, CYSLTR1, NR4A3, SAMD4A, FBLN7, FANCE, S100A4, SPTB, H3C7, PARP15, RAB39A, TGM1, BDKRB1, IGSF21, KCNJ15, P2RY13, FPR1, P2RX4, SPTA1, SLC11A1, C1QTNF7, NUAK2, RASSF5, RASGRP4, PDE3B, NABP1, CXCR4, CD27, MS4A6E, TNC, SNCA, CDC20, AK4, ARHGAP15, HBD, THBS1, NOTCH3, PAQR5, SAMD3, RNASET2, MFAP5, PRG4, TIMD4, GREB1L, TLR1, OR51E1, HPR, TLR6, STAB1, POU6F2, ARL4C, ASPNAT, APOBEC3C, MATK, AKR1C3, MICAL1, CCL18, GLIPR1, LONRF1, CCL4, ENTPD1, CD14, PLXNC1, FERMT3, MGAM, EMILIN2, CX3CR1, ALDH6A1, CHIT1, SYNC, BEND6, TLR7, MT1A, IQGAP2, ACACA, BOK, TAGAP, SLC37A2, SH2B3, CYP1B1, PTGFRN, ALPK3, SLC27A2, TYROBP, HPD, PCYT2, TNN, GPR50, PIK3R5, CD69, FOXP2, NAPRT, BICC1, SYDE2, PIK3R6, RGL1, PRF1, FCER1G, NECAB1, SLCO4A1, CFB, PRUNE2, TIMP1, CLMN, CETP, MDFI, ALDH1A3, NCAPH, PDGFA, SPRY4, SERPINE1, STAP1, FHOD3, NWD2, ADGRG4, MMP7, AMPD3, FAT3, CCL3, CD68, FYB1, MAP3K5, RGS1, PARVG, L2HGDH, NIPSNAP3B, PRRX1, MS4A4A, CYBB, NCR3LG1, SOX5, FILIP1L, GLUL, APOL4, HRH1, ITK, IKZF1, TMEM132C, CTH, PI3, FHL2, CCR1, HADH, LDHD, PRDM1, OLFM2, CR1, LILRA2, ZC3H12D, GZMA, AADAC, DOK3, FAM221A, SKAP1, SPX, HAPLN3, ACKR1, SRPX2, ADAP2, DMD, SLA, KIAA1549L, WDFY4, ARHGAP45, SPINT2, SEC24D, UBASH3B, CD180, HOXA6, ABCC1, MAB21L3, TMEM156, HRH2, TSPAN33, MPEG1, PYHIN1, CD22, CD44, GPD1L, PTAFR, MAMDC2, BAG4, POPDC3, TBXAS1, KLRC1, KIAA1958, IFI30, EXPH5, ALDH1L1, BTBD8, ADGRE1, HCST, MOCS1, LUM, CPA3, KYNU, LPAR5, SYCP1, CIDEA, IL20RB, RASGRP1, IL1RN, TREM2, MCTP2, TNFRSF12A, ABCC5, ST14, SYK, CLEC10A, ACSS3, FABP3, GREM1, CPNE5, CD86, PREX1, STMN2, LRRC1, SAMSN1, XKR9, HPGDS, GLRB, SELP, IVNS1ABP, EPDR1, TENT5C, C5AR1, MACIR, ADGRG2, RGS10, IL18RAP, STC2, ADGRE5, CD300E, DCSTAMP, LRRC25, STK32B, TNMD, TENM3, EYS, UTS2B, IL10, HP, CECR2, PLAUR, LPCAT2, FCER2, PECR, ADH1C, CCL2, ITGB2, C1orf54, CCBE1, IGF2BP3, RRP12, FADS1, H3C2, ALK, SLAMF8, PKD1L2, MXRA5, PHKA2, SLC29A3, GSDMA, VGLL3, TRIM14, FCGR3A, RASL10B, OLR1, RPS6KA1, ATP6V0D2, SLC2A4, ALDH1A1, DBP, PTGIS, ARRB2, COX14, CISH, CXorf65, KCNQ3, KLHL21, ACSM5, PACC1, HBB, FGD2, TM6SF1, BMX, HACD4, SLC38A3, IL1B, COL11A1, ADA2, APOBEC3H, GCNT1, IL2RA, CSF2RB, SIK2, APOBEC3G, MYOM1, DNASE2B, ADAMTS3, C1QTNF9, MID1, PLVAP, PLAC8, SIGLEC16, SERPINB2, HEY2, CD33, CXCL2, SLC19A1, ATP8B4, ACACB, DOK5, SLC2A3, LHCGR, CD8A, TESPA1, OSBP2, CRHBP, THEMIS, CDHR3, CYBA, LCP1, CFI, CH25H, LRRK1, DOCK2, FGF2, COTL1, B4GALT6, CA1, FAP, ABCC3, H2BC14, SPIC, C14orf39, RNF157, C5AR2, PCLO, XKR4, SLC7A1, BMP5, TUBB2B, PYGM, RCL1, TMEM176B, SPP1, NLRC4, HROB, ARHGDIG, HPSE2, SLC2A14, RGS22, LUZP2, BDH1, PDK2, HLF, TMED3, CXCL9, IL2RB, NLRP3, GYPB, DNAH14, PFKFB3, PDGFD, ASPHD2, CD244, HTR2B, BEST1, TF, CCNA2, TMEM100, NPL, VNN2, MAB21L1, MOGAT1, SLC40A1, TPX2, KLHL6, TASL, SGK1, RAI2, ITGA4, PTPN3, FCGBP, CFH, RUNX1, CRIP1, FRMD4B, POGLUT1, PLCE1, LILRB4, LCP2, FBXO27, CD4, PIK3CD, RGS2, SC5D, GM2A, CFHR2, DRD1, ACP3, CD163, USP2, NKG7, ADGRE3, GPT2, ARHGEF26, LYVE1, ADSS1, ADGRG6, ARPP21, CD9, INPP4B, ALPL, SNTG2, TNFSF8, OLFML2B, BCL2A1, LBP, SFRP2, FAR2, HGF, CDA, AIF1, TSGA10, CD83, TMEM25, ITGAM, DAPP1, SIGLEC9, TMEM106A, ALCAM, TRAF3IP3, ENC1, IRF5, NETO2, CCL19, UBTD1, RNASE2, NGFR, CD3E, COL8A1, PUS10, PROS1, TMEM131L, FRZB, HPSE, TMC8, TNFRSF11A, STK17B, BIRC3, CP, C16orf54, CDC7, FCN1, BCKDHB, DPEP2, PMM1, INPP5D, EMP3, EVI2B, OTULINL, SQLE, CTSC, SASH3, MRC1, CD37, RBM47, C12orf75, TGFBI, ANKEF1, KCNMA1, TOX, ADGRE2, LVRN, IL7R, IL18, CMKLR1, TXNRD1, APOB, FCGR2A, SYNPO2, GFRA2, CCL22, EIF4EBP1, TYRO3, C3AR1, TPSD1, ADAMTS10, DNAH6, GBP5, LILRA1, MARCHF3, SLC7A7, IER3, ORC2, EYA1, SPI1, AACS, CADM2, CCN5, SLC17A9, ORMDL3, CENPF, THBS2, C6, EGR2, VCAN, MLLT11, FASN, SLAMF6, EPB41L4B, CLEC2B, MTHFD2, ZFAND5, TREML1, BIN2, SCIN, RNASE6, FMN1, PDPN, LIMK1, DENND1C, MAF, SCN9A, CDKN2A, TSHR, RASSF2, ZAP70, SMIM43, CTNNAL1, PYDC1, DUSP2, SERPINB8, KCNJ2, GLB1, ZYX, CCND1, ARHGAP4, EFHD2, BRCA2, BCKDHA, PTPRJ, FAM228A, ADCY7, ITGA3, C1QC, PLB1, IL12RB2, NRIP3, STOX1, INHBA, PEPD, SGIP1, GPR174, PDE4B, CDH11, ADORA1, GRAMD1B, PLCXD1, MLXIPL, CXCL16, PROK2, CD1C, AOAH, HMOX1, LIN7A, CADM3, BASP1, CLDN11, KCNT2, FCHO1, OSBPL3, MYD88, HDC, SLC9A7, TFEC, PTPRZ1, PLA1A, GPR137B, CDH20, ARL11, DHFR, GDPD1, TLE4, EVI2A, CYP4Z1, RET, P3H2, ICOS, THEMIS2, TTYH3, SNCG, MNDA, TRAT1, ITGA5, NCAM2, PHLPP1, LRP1B, TMEM71, PTPRO, IRF8, HSD11B1, LOX, MMP9, ADAMTS4, ENTPD3, PLEKHO1, LRRTM4, GPT, HORMAD1, GPR132, DEFB132, EDN1, COQ8A, SIRPB2, MOXD1, MYO1E, CTHRC1, BAMBI, STX3, ITGAX, LYZ, TPD52, LEF1, NUSAP1, TMEM176A, PER3, SLC25A37, CALCRL, CLEC7A, MSC, SLC22A25, MYO1G, LGALS2, FCMR, NPC1L1, SIGLEC1, CSF1R, SLCO2B1, DMRT2, CD52, TSPAN5, ASPN, ADH1B, SLC35F1, CALML4, FCER1A, CMA1, EGFLAM, CD300C, GNA14, PLEKHO2, MCUB, KMO, SLC7A5, KNL1, ARHGAP30, SFRP4, IKBKE, FOLR2, PCP4, ARAP2, VSIG4, SLAMF1, RASA4, LTBP2, STXBP2, CD53, SLCO1C1, DAPK2, SLC19A3, MFSD12, SLAMF7, UCHL1, NUP210, BCAT1, EGFL6, NRIP1, IKZF3, SFMBT2, PHLDA1, LY6K, GAL, RASAL3, P2RX7, SHTN1, SPN, MPZL2, KIAA0930, FAM161A, ACER2, SLC25A23, FUCA1, RORB, MKI67, CRABP2, PLAG1, SLC38A1, LRRC4, LILRB2, SEMA3C, TOP2A, MSR1, TTPA, LEFTY2, C14orf180, COL6A6, ANKRD53, CORO1A, ATP2B1, TACR1, HLA-DOA, CCL28, SLC16A6, GLT1D1, LILRB5, MYBL1, LGMN, CCR7, AQP9, FGFBP2, CSF1, ADHFE1, CCL5, SCIMP, PLXNB3, DOK2, C8orf34, MKX, CD300A, WAS, ADAM19, ST3GAL6, SLC15A3, CNTFR, GPR141, MARCHF1, FLNC, C1S, GNA15, HYI, CYTIP, LY9, ANLN, FAM20A, AADACL3, BMP3, PEMT, SERPINA1, CXCL10, LGI2, ADAP1, CSRP2, CPNE4, AQP3, CLEC12A, S100A8, PHGDH, HLA-DPB1, MMP8, PIM2, LGALS9, LYN, VAMP8, SLC4A4, RANBP3L, VNN1, STC1, NCF4, ABCD1, DMRTA1, CARD16, PTGS2, P2RY10, CPVL, SLC2A9, ANGPTL8, GLIPR2, TXLNB, CENPK, UNC13C, C10orf90, FMNL1, ITGB4, MYO1F, MVP, ST3GAL5, DOCK5, CD160, CHKA, ESR2, GNG2, AASS, MCOLN3, PKP2, ADRB1, TBX15, LAPTM5, ANGPT2, GDF15, RUBCNL, CFP, VCAM1, RIPOR2, ARHGAP9, PRSS23, EMB, KLF15, CD248, CSF3R, SLIT2, P2RY8, PTPRE, NMUR1, AHSP, PPM1N, PTPN22, C1QB, SPON1, DRAM1, GMCL1, VSNL1, CA3, PIK3CG, FGD3, PAIP2B, SLC9A9, SMAP2, NOX4, TNF, PI16, MS4A6A, IL6, IL10RA, CD2, IL33R, SDS, TLR8, GRM7, PLA2G7, HCK, RENBP, CACNA2D1, MYOC, RAB3C, SERINC2, CD28, PLEK, RHOH, PDE11A, MAP4K1, ACP5, TMEM120A, LAMP3, CYP4B1, P2RX1, XPNPEP2, ACVR1C, MMP27, SCN7A, ITGAL, OSMR, GNLY, NCKAP5, CLSTN3, SLC4A8, PPP1R14A, TNFAIP3, TREM1, C1orf162, GRAP2, PTGS1, CYP19A1, GAS2L3, FGR, PMAIP1, KCNJ5, SKA3, CSTA, ATP1A2, PTPRCAP, CDC25B, CCR2, SELPLG, C1QA, NOD2, PLD6, RAC2, FPR3, SNCAIP, NFAM1, CCL21, ABHD5, SELL, KPNA2, FCAR, GPNMB, SYT17, CTSW, RGS18, IL7, CIART, SIRPB1, FPR2, P2RY14, VSTM4, CSGALNACT1, RGMB, RPP25, TLL1, CD74, FGFRL1, SECTM1, ALOX5, MFAP4, JAML, CNKSR2, HLA-DQB2, VAV3, ECHDC2, LST1, FAM13A, PIK3AP1, SHMT1, BGN, CFHR1, ANKRD30A, TIAM1, ADAM12, ETV5, CST7, MEDAG, ALAS2, TGFB1, ABRACL, IRAK2, ITGA2, NDRG4, S100A1, PILRA, PRKCB, DHRS9, SRGN, LPIN1, F2R, C1R, PDE3A, GZMH, PTCHD4, NMNAT2, FGF11, S100A9, CNKSR3, SAMHD1, DEFB1, PDLIM1, PALLD, CR1L, NTRK3, DEPP1, FN1, COLEC12, WNT2B, RAB31, CD200R1, FCGR2B, NHSL1, CYFIP2, SLC7A10, NCF2, TRAM2, CDKN2C, NCKAP1L, COL12A1, PLEKHG6, AVPI1, PSD4, ARPC1B, LY86, EHF, FGF10, SREBF1, CXCL11, ACSS2, CTSS, TWIST1, SYT1, CCN2, SH2D1A, LILRA6, VAV1, RAB37, IGSF6, LPXN, CLIC6, NFE2, GPR183, MN1, SLC18A2, PMFBP1, RNF144A, KCNA3, CHI3L1, CENPV, IPCEF1, MS4A2, HAVCR2, PLTP, FEZ1, PHKG1, HCLS1, CDKN3, F13A1, IRS2, ATP1B1, LRIG1, CCL8, DBX2, GPSM3, CDNF, HLA-DPA1, APOE, NEDD4L, CCL13, C2, JAK3, PTGFR, TMEM120B, KLRB1, CHST11, RAB27B, MAP1B, CSMD1, GSDMB, NLGN1, GJC3, SEMA3E, PLCB2, PXMP2, PC, SMOC1, BMP2K, PAG1, ID2, RBP5

Column: 12944_2025_2686_MOESM5_ESM.xlsx-Sheet1-Supplementary_Material_5_Key_module_genes
Genes (448): SERPINA1, LYVE1, WAS, HYI, TOX, CYBA, SLC36A1, PTPRJ, FUCA1, HLA-DMB, TRPV2, SLAMF6, GPR65, AIF1, CCR7, MOB3B, F13A1, ARPC1B, CD300A, LILRB4, RGS1, CR1, TYRO3, SPINT2, SIRPB1, P2RY10, SHTN1, VAMP8, HADH, IL10RA, TIAM1, DOCK2, STX3, MYD88, C5AR1, ZC3H12D, CD2, CKB, C1QC, ICOS, ENTPD1, ADCY7, ARL4C, CD86, P2RX7, SLAMF7, LILRB1, CD8A, C1QA, CD84, TMEM106A, CD163, HROB, BMP2K, EPB41L3, MYO9B, AOAH, CALCRL, PTPRO, BCAT1, DOK2, ALDH1L1, JAK3, CD53, LST1, GM2A, SLC7A1, GAS2L3, ADA2, DYNC2H1, HCLS1, DOK3, FERMT3, LCK, ABCC5, ARHGAP30, LHFPL2, KYNU, FMN1, LGMN, LAT, CD48, CYBB, CALML4, C1QB, TIMP1, IKZF3, HRH1, L2HGDH, CD44, ARL11, NCS1, SIGLEC9, GLIPR1, ORMDL3, TNC, ARRB2, C14orf180, CCN2, MCUB, ACP5, PLA2G7, TASL, TLR1, PYGM, DOCK10, LGI2, ALOX5, EMP3, PTPRCAP, PILRA, CXCR4, GNA15, NLRC4, CORO1A, ITGAX, TFRC, BIN2, CD68, SLAMF8, ADSS1, DHRS3, LCP2, BEST1, HAVCR2, TBXAS1, PTPRC, SEC24D, BGN, ALPK3, FGD2, FOLR2, CXCL16, FCGR2B, DENND1C, CCL13, TRAM2, SCIMP, TAGAP, RPS6KA1, CD27, CD4, ITGA4, NUAK2, MS4A4A, RBM47, STAB1, HCST, CECR2, BTK, RASSF2, ITGAL, MS4A6A, MVP, GPNMB, LDHD, TNFSF8, GPSM3, ANKRD53, CHST15, BCKDHB, ACVR1C, STOX1, LGALS9, RASGRP1, RGMB, ARHGDIB, BLNK, RAB31, RNASET2, PFKFB3, OSBPL3, TTYH3, CCR1, SH2B3, PKM, ACACB, CD69, SERPINE1, CD300C, LY96, CYTIP, PLEK, EMILIN2, MYO1F, SIK2, GLUL, KIAA1958, MRC1, DGKA, CTSC, SLC7A7, RUNX2, TMEM132C, TGFBI, ALCAM, TYROBP, CD33, FGR, PLCB2, NRROS, CD180, TFEC, PUS10, BAG4, CD200R1, ARHGAP4, LYN, ZAP70, ITGA5, IL7R, IKBKE, PARVG, C2, VCAN, CPVL, CSF2RB, TRIM14, ZYX, CD28, ACSS3, FPR3, FGD3, CTSB, SP140, ITGB2, IRF5, PLEKHO1, SAMHD1, TRAT1, SPP1, SPI1, SASH3, ADAP2, DAPP1, DPEP2, RASGRP4, TGFB1, RGS10, SOX5, CTSS, KIAA0930, NCKAP1L, LRRK1, SLC2A9, WDFY4, SRGN, FN1, SLC37A2, KCNJ5, PACC1, SLCO2B1, SLC9A9, LSS, KCNAB2, CLEC7A, PHLPP1, CHI3L1, EVI2A, PMFBP1, ADHFE1, GAPT, PMM1, PARP15, SFMBT2, CD52, ARHGAP15, GFRA2, MFSD12, FYB1, CYTH4, PTAFR, STXBP2, FMNL1, NETO2, EFHD2, LYZ, GPT2, VAV1, LAPTM5, RAB39A, NEDD4L, ST14, SYK, TNFRSF1B, SKAP1, SYDE2, IL4R, SLA, PRKCB, THEMIS, CLSTN3, THEMIS2, ADGRE5, FRMD4B, ABRACL, INPP5D, LILRA6, RNASE6, VSIG4, PIK3AP1, SCAI, FABP3, MAN2B1, ADGRE2, GRAMD1B, SAMSN1, CMKLR1, RUBCNL, IL10, ALDH6A1, IRS2, FBXO27, ACSS2, LPCAT2, MARCHF1, DHRS9, PTPRE, DMD, SC5D, FXYD5, CD247, IKZF1, IGSF6, FCER1G, OTULINL, IGFLR1, FAM20A, NIPSNAP3B, SLC29A3, PSTPIP1, PDK2, PPT1, HGF, LRRC25, CCL5, ALDH1A3, PXMP2, NCF2, MR1, PDE3B, IFI30, SLC18B1, KMO, LCP1, TMEM71, ITGAM, NAALAD2, TMED3, C3AR1, PIK3CG, PTPN3, VNN1, LIMK1, VAV3, TM7SF2, NCF4, MICAL1, CD37, ITK, WIPF1, LILRB2, MYBL1, DRAM1, HACD4, GPR174, SLC15A3, GNAI1, S100A4, HCK, C1R, SMAP2, DAPK2, SAMD3, SPN, RCL1, NUP210, BASP1, SLC2A4, C5AR2, SELPLG, GMIP, CHST11, GPD1L, FGFRL1, FCMR, HEXB, AKR1B1, GNG7, HK3, EVI2B, MSR1, GPR137B, ACP3, LPXN, TNFRSF11A, CTSZ, TSGA10, MLXIPL, PECR, FCGR2A, MAOB, P2RX1, RAC2, CSF1R, LY9, ADGRE1, MILR1, RASAL3, ETV6, SLC17A9, CCL18, IL18RAP, IL2RG, ALOX5AP, LILRB5, PIK3R5, NFAM1, CST7, RUNX1, RASSF5, MOXD1, CDNF, KCNA3, CR1L, C1orf162, PTPN6, TLR8, PYCARD, NRIP1, C1S, PLB1, MYO1G, NAGA, GGTA1, CD14, IQGAP2, EYS, ECHDC2, IL1RN, CD74, NPL, SIGLEC1, TLR7, SLC40A1, MPEG1, FOXP2, PDGFA

Column: 12944_2025_2686_MOESM6_ESM.xlsx-Sheet1-Supplementary_Material_6_Differentially_expressed_genes_DEGs_between_KSD_and_control_group
Genes (303): LEMD1, TMC5, PFKFB3, MUC1, KAZN, CDT1, LHX8, HGD, BCHE, LMO3, CD80, SLC34A2, CCL11, SLC7A7, AFAP1L2, DTX1, RETREG1, SLC14A1, FGF14, KCNJ16, GLS, GALM, CHI3L1, DEFB1, OGN, DPP4, SCARA3, IGFBP6, CD177, NIPAL4, GCNT3, MMP10, RIMS2, DDIT4L, HS3ST3B1, UBE2M, HSPA2, CFD, HOGA1, OR5B12, ANKRD6, SCN3A, AGFG2, AKR1B1, TTR, SYNDIG1, TBXT, UNC93A, OR10A2, SLPI, VSIG1, KCNK10, LAMC2, CXCL1, ZWINT, DYNAP, KITLG, PTPRR, DYDC1, FAM20A, HKDC1, SEC14L6, PCP4L1, COL4A6, ZNF711, GREB1L, RDH10, RNF212, ATP1A2, WDR76, SPOCD1, PTGES, MMP3, HHIP, RSPH1, PDCD1, OR13A1, CST6, NKAIN3, CYP4F3, TBX18, APCDD1L, ARSJ, ITGBL1, TMEM176A, FGFBP1, RASAL1, KLK11, APCS, PAPLN, SMOC2, KIF15, UGT2A2, UCN2, TAC3, REEP1, KRT80, CST1, SLC14A2, TM4SF19, PAQR5, CLSPN, CPN2, HSD11B1, CFB, RANBP3L, ACE2, MATCAP2, AFMID, TMEM63C, PPP1R14C, NINL, MS4A14, FOLR1, CASQ1, H2AC11, LOXL2, TMEM135, IL11, AQP2, MALT1, FABP4, TFPI2, CFI, MMP7, ALPK2, DHCR24, MRPS6, ZBED2, LTF, BDKRB1, CHST1, FSTL4, FXYD4, SOSTDC1, EPCIP, TRMT9B, C12orf75, MCOLN3, CLNK, STXBP6, PDE1A, ATP2B2, AMDHD1, FXYD2, SLC12A8, GABRG3, SCNN1A, PI15, BCL2L15, SYCE3, LPIN2, INA, CELSR2, SEMA3E, MSC, CCDC185, AK7, FZD7, WIF1, CNNM1, PROM1, FBXO2, SEMA3A, TPD52L1, TEX35, FCER1A, AR, AUTS2, ATP1A1, MYRF, KCNE5, SERPINA1, TCIM, SULT2B1, AOC3, ZNF222, SPRY4, SULT2A1, HTR2A, HOMER2, PTGS1, CAMK1G, DISP3, KLK4, SLC6A13, TMEM114, GADL1, LMOD1, CYP4A11, PSAT1, PGGHG, SPP1, S100A10, AGTRAP, HS6ST2, RBPMS2, CCSER1, KCNK17, MUCL1, ABLIM2, MMD, LRRC19, BMPR1B, RGS4, LXN, LOXL4, PLA2G2A, TRAPPC6B, KRTDAP, MYO15A, SSTR2, WFDC12, TEKT5, CNFN, PPP2R3A, FGF13, EDDM3A, TMEM64, VSIG2, LEF1, ZC3H8, APLF, NDNF, RARRES1, HPSE2, H1-8, PLPPR4, PDZK1IP1, BPIFA2, NUAK2, PLA1A, TRAF5, SLC5A3, BNC1, TMEM163, PPP1R1B, PLN, SFTA2, PLXNB3, CYP4Z1, NRCAM, CYSLTR2, SLCO4A1, DNAAF3, CDC45, TAS2R20, DDHD2, MUC4, MSMP, CLU, PIGZ, KLK1, RERGL, RAPGEF3, AKNA, TNFRSF11B, ZNF506, KIAA1549L, EXTL1, COLEC11, TMEM190, GDPD1, KRTAP5-8, KIF25, DHRS9, KRTAP5-9, CDH23, TSPAN1, PPP4R4, PDZK1, LDHA, COL6A6, PHF14, UGT2B15, RND2, TRIM58, TIMP4, ARHGEF37, VMO1, KCNJ6, CA12, SLC15A2, PXYLP1, CNR1, KCNK5, CLDN8, KIF5C, CCK, KLK6, CCDC110, UGT3A1, KIF26B, LCN2, AIF1L, ENPP6, PLIN5, SFRP2, SLITRK6, DLX3, TMEM255A, BFSP1, NALCN
